Paper: PMC8219584
Source: Rummagene, which extracts columns of genes from supplementary tables. Genes are given as human symbols even where the study used another organism, and not in the table's order.

Column: 12035_2020_Article_2085.nxml--Gene_symbol
Caption: We identified 1**3**  Age-dependent DEGs: DEGs with positive PMI score, ranked in terms of their PMI text-mining association scores with the MeSH term “Parkinson Disease”(human)no DEGs with PMI > 0RILPL2SV2CMAN1C1VIMADORA2APGAM2ADCY5AK4GPR88P2RY13SLC41A2ERGIC1NMSMDGA2CALB1GRIA4
Genes (16): SLC41A2, VIM, MDGA2, ERGIC1, AK4, CALB1, RILPL2, GRIA4, PGAM2, ADCY5, SV2C, NMS, MAN1C1, GPR88, P2RY13, ADORA2A
